Paper: PMC7888305
Gene lists read by software from the paper's tables and supplementary files (Rummagene). Names were converted to human gene symbols, whatever the organism studied; row order is not kept.

Column: DM2021-8884229.nxml--Gene
Caption: functionality, among which 13 had previously been identified in dbSNP and 8 were novel (**Table 2**)  Twenty one shortlisted variants following the application of filter criteria for 8 Saudi Arabian pediatric asthma patientsCRCT1PYHIN1XPR1TNS1TLR1SYNPO2BRD2C6orf118SLC30A8TLN1PRKG1OTOGLINSRZNF30ZNF154MAVS
Genes (16): BRD2, C6orf118, CRCT1, INSR, MAVS, OTOGL, PRKG1, PYHIN1, SLC30A8, SYNPO2, TLN1, TLR1, TNS1, XPR1, ZNF154, ZNF30

Column: 8884229.f1.docx-1-Gene; 8884229.f2.docx-0-Gene
Caption: Table 1-3: mean depth, coverage at 10x depth across the target region and VerifyBamID freemix values for each sample  Click here for additional data file
Genes (102): ABI3BP, ACO1, ADAMTS9, AGFG1, ARPP21, ATG3, BRD2, C6orf118, CDH13, CDHR3, CDK2, CLEC16A, CNTN5, COL22A1, CRB1, CRCT1, CRIM1, DCLK1, DRC4, ERBB4, GAB1, GAS1, GC, GSDMA, GSDMB, HLA-DOA, HLA-DPA1, HLA-DQA2, HLA-DQB1, HLA-DRA, HLA-DRB1, HPSE2, IGSF3, IKZF1, IKZF3, IKZF4, IL13, IL18R1, IL2RB, IL33, IL33R, IL5, IL6R, INSR, IRF1, JRKL, KLHL5, KRT25, LCE3E, LMO4, LRRC32, LRRC3C, MAVS, MKLN1, MTHFR, NOTCH4, OTOGL, OXCT1, PBX2, PDE4D, PRKG1, PSAP, PTCHD3, PTHLH, PYHIN1, RAB18, RAD50, RANBP6, RAP1GAP2, RBM17, RIMOC1, RORA, RREB1, SCG3, SCML4, SEMA3E, SGMS1, SLC22A5, SLC25A46, SLC30A8, SLC8A1, SMAD3, SPATS2L, SYNPO2, TAFA2, TBC1D4, THUMPD2, TLN1, TLR1, TNS1, TSLP, TYRP1, VAV3, WDR36, XKR6, XPR1, ZFYVE28, ZNF154, ZNF30, ZNF665, ZNF71, ZNF766

Column: 8884229.f1.docx-2-Gene; 8884229.f3.docx-0-Gene
Caption: Table 1-3: mean depth, coverage at 10x depth across the target region and VerifyBamID freemix values for each sample  Click here for additional data file
Genes (101): ABI3BP, ACO1, ADAMTS9, AGFG1, ARPP21, ATG3, BRD2, C6orf118, CDH13, CDHR3, CDK2, CLEC16A, CNTN5, COL22A1, CRB1, CRCT1, CRIM1, DCLK1, DRC4, EMSY, ERBB4, GAB1, GAS1, GC, GSDMA, GSDMB, HLA-DPA1, HLA-DQA2, HLA-DRB1, HPSE2, IGSF3, IKZF1, IKZF3, IKZF4, IL13, IL18R1, IL2RB, IL33, IL33R, IL5, IL6R, INSR, IRF1, JRKL, KLHL5, KRT25, LCE3E, LMO4, LRRC32, LRRC3C, MAVS, MKLN1, MTHFR, NNMT, NOTCH4, OTOGL, OXCT1, PBX2, PDE4D, PRKG1, PSAP, PTCHD3, PTHLH, PYHIN1, RAB18, RAD50, RANBP6, RAP1GAP2, RBM17, RIMOC1, RORA, RREB1, SCG3, SCML4, SEMA3E, SGMS1, SLC22A5, SLC25A46, SLC30A8, SLC8A1, SMAD3, SPATS2L, SYNPO2, TAFA2, TBC1D4, THUMPD2, TLN1, TLR1, TNS1, TSLP, TYRP1, VAV3, WDR36, XKR6, XPR1, ZFYVE28, ZNF154, ZNF30, ZNF665, ZNF71, ZNF766
